Paper: PMC5737537
Source: Rummagene, which extracts columns of genes from supplementary tables. Genes are given as human symbols even where the study used another organism, and not in the table's order.

Column: gkx772.nxml--Unnamed_0
Caption: opposing effects on mitochondrial RNA biology as we will review here (summarized in Table **1**)  The names, localization and functions of the FASTK family proteinsFASTKFASTKD1FASTKD2FASTKD3FASTKD4FASTKD5
Genes (6): FASTK, FASTKD1, FASTKD2, FASTKD3, FASTKD4, FASTKD5
